Paper: PMC12210126
Gene lists read by software from the paper's tables and supplementary files (Rummagene). Names were converted to human gene symbols, whatever the organism studied; row order is not kept.

Column: ijbsv21p4270.nxml-Table_1-DUBs
Genes (48): BAP1, JOSD2, OTUB1, USP27X, USP20, USP26, CYLD, USP35, USP25, USP49, USP10, USP2, USP44, USP11, USP24, USP33, USP12, ZRANB1, USP1, USP21, OTUD4, USP16, OTUD3, USP4, USP28, USP7, USP18, USP13, USP39, USP3, USP40, USP9X, USP22, USP46, USP15, MINDY1, USP30, USP53, UCHL5, USP48, OTUD5, USP5, USP19, OTUD7B, USP29, STAMBPL1, USP8, USP14

Column: ijbsv21p4270.nxml-Table_2-DUBs
Genes (12): OTUD3, USP3, USP28, USP24, USP8, USP20, USP7, USP9X, USP14, USP29, USP39, CYLD
